Source: Rummagene, which extracts columns of genes from supplementary tables. Genes are given as human symbols even where the study used another organism, and not in the table's order.

Genes (38): ALCAM, ALDH1A1, ANPEP, BMI1, CD19, CD24, CD27, CD34, CD38, CD44, CD47, CD96, CEACAM6, CX3CR1, CXCR1, CXCR4, DPP4, ENG, FUT4, HAVCR2, IL3RA, ITGA2, ITGB1, KLF4, MS4A1, MSI1, NANOG, NES, NGFR, POU5F1, PROM1, PTPRC, SALL4, SDC1, SMAD2, SOX2, THY1, ZFP42
Column: Data_Sheet_2.xlsx-sTable1-Stemness_related_genes
Caption: (IPS) of the TCGA STAD project was downloaded from The Cancer Immunome Atlas (TCIA)3 (**Supplementary Table 2**)  Click here for additional data file

Paper: PMC8473797
